Paper: PMC3278985
Source: Rummagene, which extracts columns of genes from supplementary tables. Genes are given as human symbols even where the study used another organism, and not in the table's order.

Column: fmicb-03-00046.nxml--Protein
Caption: The distribution of 5,**2**  Highly targeted human proteinsP53DRASUMO1JUNNPMROA1UBC9IGHG1RAC1CDC42DRB5LCKXRCC6KPYMROA2P85ASTAT3STAT1GBLPPARP4RBSP1TAF1CDK2TF2BEP300CBPTBP
Genes (21): RAC1 SP1 CDK2 STAT3 CDC42 TBP GTF2B UBE2I JUN TP53 EP300 HLA-DRB5 PARP4 XRCC6 RB1 TAF1 SLC26A3 NPM1 STAT1 SUMO1 LCK
